Paper: PMC7852352
Gene lists read by software from the paper's tables and supplementary files (Rummagene). Names were converted to human gene symbols, whatever the organism studied; row order is not kept.

Column: 13045_2021_1036_MOESM3_ESM.xlsx-Table_S1-Supplementary_Table_1_Exonic_mutations_in_single-cell_WGA_mixtures_from_HCC
Caption: and mutational signatures observed among patients (Additional file 2: Fig. S2 and Additional file **3**)  Additional file 3: Table S1. Exonic mutations in single-cell WGA mixtures from HCC. This table shows all the exonic mutations derived from WES of single-cell WGA mixtures from HCC1-T, HCC2-T, HCC5-T, HCC9-T, HCC8-T and HCC8-PVTT. Mutations were called with GATK, and annotated with ANNOVAR and Oncotator. SNPs were filtered using dbSNP141 and 1,000 Genomes Project (v3) database. The synonymous mutations were further filtered. This table is related to Fig S2
Genes (2485): DBNDD1, SLC10A6, BRD4, NAV3, LILRA3, ENC1, LRRC8B, SPEN, ROBO2, CCDC14, TEX15, SSC5D, ZNF382, PRKAR1A, FAM117B, PFKFB2, FYCO1, OR52E2, PKP1, TEP1, OSBPL6, ZC3H4, FDXACB1, PATL2, EML2, CNBD1, BTN2A2, HOXB1, NPC1, LNX1, ARFGEF3, FLG2, ZC3H12D, RFPL2, BARHL2, NIT2, GJC2, PIK3CA, HAS1, BIVM, BRPF1, MAML1, HRH1, ZNF619, NDUFAF5, NEB, PLK5, ESYT3, OLFML3, CDC42EP5, ZNF468, ZNF681, MYOM2, LDHAL6A, GOLGA6B, ADGRB2, PHLPP1, AKAP1, CLEC4C, SCAI, ZNF362, DISC1, C5orf34, ABCA13, CR1, EPHA5, PALM2AKAP2, FGF23, RBKS, NCAN, CREB3L4, ZNF318, PFDN2, PLCH1, MAST4, NFIC, TNRC6B, MON2, KCNMB1, MAP3K19, CD300LG, COLQ, SIPA1, NCEH1, CCDC30, FLNC, AFTPH, UBQLNL, ARHGAP27, PRC1, NXPE2, CA14, PIK3CD, MAP3K9, NFATC4, ASCC1, SERPINA5, SGSM1, CC2D1B, HNRNPL, P4HA2, DOCK11, ARHGAP31, MYH11, TULP4, PVRIG, LDLRAD2, SLCO2A1, MBD5, KRTDAP, ARPP21, EOGT, INHA, STX11, IBSP, HK2, UBA1, VILL, NFAT5, RNF213, TMEM187, KLK14, ANKZF1, AKT1, MXRA7, USE1, PELP1, EIF2AK3, KIR3DL1, ANO8, BICC1, TRERF1, SLC6A12, EFEMP1, FUS, CFTR, ACKR5, SRM, LHX3, ERCC2, KIT, MARK4, M1AP, CAPN7, RPSA, TBX5, ZNF548, C11orf86, SBF1, HECTD4, MTHFD1, PAX8, SLC8A2, GREM2, MRPS11, SMAD4, UBXN10, ABL1, FAM163B, SCML4, RIN1, ZNF490, DLL4, ANKRD16, MTR, DDX17, ATP10B, SPIDR, MSANTD1, ZNF200, RAPGEF3, LRP4, ARHGEF26, PTPRK, MLXIP, TRIM32, CNNM1, PDE1A, PPP1R13L, SYT5, CASR, CCDC17, SSTR2, PCMTD2, MAMLD1, HLCS, ASPRV1, MEX3D, ESPNL, DEDD2, HACL1, REV3L, CAPN13, MEGF10, RAB3IL1, IL16, RUBCNL, FOXR1, PASK, DTX4, FNDC7, FGD6, IYD, CAMK1, OR13C3, JADE1, DHCR24, PKD1L1, BCL9, SUOX, OAF, TOX, C2CD5, WNT10A, ATP2C1, NOS3, PTPRD, ZC3H18, TBX21, TPD52L2, DACT3, USP9X, NSL1, EGFLAM, NGLY1, PRRG2, C11orf87, VWA3B, SCD5, KLHL32, ATAD3C, UNC79, SPMAP2L, CLEC16A, ATAT1, NBPF6, SYN3, ATXN7, RAPSN, EPHA3, GPR142, ARHGEF7, SLC51B, U2AF2, TSHZ2, OBSL1, SACK1F, FAT4, VPS13B, TFAP4, TNRC6C, GDI1, NLRX1, MEGF11, ACVR2B, CYP4B1, KCNC3, IGSF10, MGA, TTC39A, LAMA2, ZNF2, AP4E1, KHSRP, TNFAIP1, ST3GAL4, CA6, EXOC7, GGT5, NPAS3, ZDHHC11, GNAL, ZCCHC4, SETD3, OR10A6, NTAN1, GRIPAP1, PARP10, THAP8, RTN3, ITGA4, NPC1L1, NCOA6, MEGF8, TRPV3, ARNT, AGER, MYCBP2, STS, ZNF714, ANKS1A, HLX, MAGEA4, MPRIP, CYP2A13, GOLGB1, TDG, AGBL3, FXR1, ZNF727, PYGL, ATP1A2, ISCU, NCKAP5L, FAT2, TMTC2, ZNF337, DACH1, CPB2, SETX, ARHGAP44, COQ8A, NCCRP1, KCNB2, HPS3, FAM186B, TP53I11, FIZ1, SLC1A6, OTOL1, LIPN, MYO15A, C1orf116, BABAM1, TEK, ARHGEF2, MXRA8, GET1, ANKRD45, DIRAS2, AEBP1, NOTCH3, KIN, ZNF497, FAM47C, ITGB4, GSPT2, BOK, CDH4, AAK1, ATP2A3, OR10Z1, MAP3K1, PLEKHH1, PLA2G7, TRMT6, FHOD1, BACH2, ARHGAP35, CASS4, ATP4A, CHD1, DCUN1D5, PCDHGA12, KCNT1, PAPPA, RNF111, CLDN9, FMN1, PCGF1, FLAD1, MEIOC, DPRX, MYH10, MS4A6A, KLHL1, SH3RF2, PCDHB16, TNRC18, GTF3C2, LCE2B, MUC6, TRIM15, PQBP1, FRS3, GALE, AQR, GP6, RNF11, TMEM201, PCDHGB6, ZBTB5, SF3B1, ADGRE3, CDCP2, ABCC4, PSD, MLLT1, IPMK, TSBP1, KIF1A, PLCH2, TIAM2, MANEA, APBA2, NR1H4, ZNF57, BNC1, JUND, ZNF251, CDON, MED12L, SLC9A7, NAALADL1, LCE1C, PEX11B, TRIM46, OC90, USP6, BCL11A, SERBP1, ZNF556, KRT20, MPL, ARPC5, OR51D1, GNAT1, IGSF9B, SIX2, REV1, OR4D1, ROCK1, IFT172, HEATR4, SPATA31D1, CCDC61, NLRP6, PTGIR, ATXN1L, TM4SF5, POLR2M, RFX2, PTH1R, NES, IFT80, ZNF687, OPN5, PROX1, TTLL5, EML6, FSCN3, ZNF611, LRRK1, SPTY2D1, PCDHGA9, SCN8A, ZNF567, THAP4, TNK2, AHNAK, S100G, ANO9, ARHGAP4, SLC2A11, RPS18, CPM, TNS4, TRIOBP, EFHB, CLCN5, NTN1, INTS5, CD163L1, OTP, FIP1L1, WDR37, MASP1, MYH7B, ITPR1, LDB1, MYO3A, PJA1, ADAM19, ABCA7, TGM1, MSH3, VPS18, PCYT1B, CHD8, HCN3, SYT13, STXBP5L, ANKMY1, UGT3A1, FOXD4L1, FLG, SERP1, ZSCAN1, PLXNA4, TCEAL2, ZNF780B, FILIP1L, GAL3ST3, CGN, ADAM9, SFMBT1, ZNF331, DNA2, CFAP251, DOK3, ATP11B, PRB2, PHGR1, PKHD1L1, USP11, LCE2C, PRR5L, SMARCD2, MCHR2, MBD3, SYNGR4, ZNF777, PARD6G, KLF5, SCAMP5, VEGFC, CWC22, SLC25A24, MCF2L2, PRKCE, FBXO21, KIAA1614, NFE2L3, CHAD, COL6A6, FMN2, MYO1C, HHLA1, UGT1A1, KCNH2, RAB15, SLC16A11, HDGF, LRP5, GABBR1, GPR108, SMTNL2, CLPB, PRKD1, CDC42BPA, PLD3, TSKS, FBN2, CD33, CPN2, CCS, BAG3, P2RX7, JAG1, FOXC2, PTPRM, SAPCD2, MAST3, TRAK1, KLRG1, DYRK1B, OCSTAMP, EPS8L1, SMYD2, ITK, MARCO, GCC1, KNDC1, PACSIN3, GRIN2A, LRRC56, ODAD1, PSG3, DDAH2, ZNF33B, ZNF17, SLC39A5, ANK3, NLRP7, ELAVL1, SPMAP2, ARID1B, SPTLC3, ANKRD33B, IRAG2, HHATL, F11R, SVEP1, MSL3, AVIL, NDUFA11, PRMT8, GALNT9, LRRN3, WHAMM, GSTM2, COL27A1, PEX14, HIPK1, DES, ADAP2, NRP1, ATAD3B, WASL, SGK2, SLC38A5, ZNF354B, CASP14, NARS2, CPXCR1, DISP3, RPN1, OR10C1, KLHDC9, RIMS2, CCR5, SACK1H, SLC60A1, SYTL2, TSC22D1, CLK2, EMP3, DNAH10, NOC3L, FAM53C, TTC21B, TIMM21, PPCS, SEMA3A, AGPAT1, DMBX1, ADAMTS7, ARSG, TMT1B, WDR7, MICAL1, SLC25A10, LRRC14B, KIFC1, EMC8, RALY, PALD1, ADAMTS9, DDX1, NEU1, MAP1A, SPMIP4, ZNF324, SCLT1, TJP1, KCNK13, SMCHD1, ZNF648, OTOG, RBM46, COL1A1, NFATC1, PRKAG3, LDLR, SAXO2, NOM1, MAN2B1, ABCC3, TMEM208, AHCTF1, ZNF184, ARMCX2, QRICH2, C2orf78, CYP3A7, LEPR, FEM1B, RP1L1, WNK4, PRKAA1, BOD1L1, DCAF11, OBSCN, RNF25, EHMT1, B4GALNT1, PRAMEF2, GCH1, TMPRSS13, FCRL5, VARS1, CLASRP, CFAP44, ZBTB16, ARHGEF40, OR7A17, GJA8, ITPR3, PWWP2B, OR10Q1, PPP1R3F, TAF1L, UBXN7, APBB3, NOTCH4, GRIN2D, ST6GALNAC3, CNIH4, FBXO39, EFNA4, MMP11, TMEM132E, TIGAR, CGB5, SLC61A1, VWA8, RNASEH2A, EXOC3, XPC, BAZ2A, EEF1A1, TNFSF8, STOX1, ABCC1, ARID2, TSHZ3, LRRC28, PRICKLE1, ZNF354A, SLC6A17, RBM24, PCDHGA1, VWA7, CDK5R1, DMRT2, ALS2CL, TCP11L1, DCAF16, IGFL1, NEBL, HTR3C, PGR, NFIA, OR1J2, C21orf58, UPP1, FDFT1, STK26, GALNT11, FCGBP, RNASEL, ADAMTSL2, FBXO24, DNAH2, PDE3B, CLIP1, FBXW9, P2RY1, CNGA2, KCNJ14, STK10, ZNF8, CHRNA6, DPPA4, ATG4B, MIIP, DNAJC11, MAP3K11, HSPG2, C4BPB, AK7, PLD5, KRT7, POU4F3, ARHGEF9, TMEM117, NSDHL, KCNK9, UBAP1L, GOLGA3, CEP72, GTF2IRD1, SLC7A8, LRRC37A2, IDI2, CARMIL1, NEXMIF, RXRG, LRFN2, PAXX, PLEKHG4B, PCDH1, MED13L, KDM3B, ENTREP3, MRPS6, NAV2, SKIC2, TBXT, ZNF513, RPS5, POU5F1, RNF39, NEFH, PCDH10, FRYL, IKZF4, PRKCD, EPN2, RYR3, USP14, CCL25, EXO1, WDR62, FCGR3A, CR2, KIAA1549, MST1, SLC16A5, PRPF40B, TUBB4A, GPER1, ANKRD13C, EIF4ENIF1, RORA, FOXL1, PPP4R1, POGLUT3, ZNF343, LINGO4, CACNA1G, MDC1, ZBTB43, ANKRD11, SLC2A10, TAOK2, NTN4, UNC5C, CIMIP2A, THSD7A, FGFBP2, WDR75, JAML, LILRA1, NVL, ZMIZ2, TKTL2, SPATA6, HLA-DPB1, USH2A, UBE2Q1, NUP188, A2ML1, SCAPER, MPHOSPH8, SLC16A13, AKAIN1, CDHR1, ZNF608, NXPH4, SPAG1, CDK5RAP2, SACS, CNGA4, WDR97, MUC3A, ZXDC, GPR179, MRPL22, SALL3, RTL1, KDM5A, CENPF, HPS5, DMD, AGRN, POM121L12, TCHHL1, IL12RB1, TMPRSS11F, BRD10, ZBED2, HSD17B10, SPRED2, FTSJ1, ATR, ITPRID1, TMTC3, NOX3, SMARCC1, KLF3, CLEC14A, BFSP2, SYNGAP1, NUAK2, DACT2, TRPC5, MYO1D, DNAH9, TTN, CHRND, APOB, KLC3, B3GNT3, MXD1, PRDM1, ZNF222, CFAP184, MUC12, HKDC1, MAPK13, CCNJ, SYNE1, TP53, ATP2B3, TBP, ZNF692, WDR81, USP39, TMEM17, HDGFL3, PPP1CC, ZNF689, PCDHB3, PLXNB2, SALL1, APCDD1L, ZNF671, IRS4, ZNF623, AKAP6, GTF2F1, FOXC1, ZNF705B, LMOD1, TRIM28, HOXA3, BMS1, SMYD3, PAX6, SKIL, PALM3, PAX1, GRM5, C12orf42, DRAM2, DPP10, ATP2C2, GMPR2, ASB10, SDK1, IRX3, UBASH3A, TXNIP, KIF21B, ZNF358, TLK2, SS18, RGL2, SHPRH, GOLGA7, OAS3, NIBAN2, FBXL19, NOBOX, DEF6, ZCWPW2, KIF1C, SLC32A1, ASAP1, TAX1BP1, SORCS1, ZNF280C, TPO, GATA1, KPLCE, PCDHA2, ARAP3, MYT1, TENM4, NAA11, ENOSF1, DGLUCY, TNPO2, CCDC6, CEP78, CHD6, C19orf44, HSPA2, LRIF1, ITPR2, OXSR1, C19orf47, STK3, MYOT, BAIAP2, SLC22A3, RAD23A, SPC24, DDX49, FRMPD4, CHN2, ZNF35, SUPV3L1, ZNF132, GJB1, SLITRK3, GPR18, PROM1, ANK1, SRPK3, PRRC2A, JADE2, CSH2, NTHL1, VWC2, ABCB11, TRRAP, TNS1, GRIK4, PPP1R37, KIR2DL3, TUBB2B, MARK2, WNK1, RAG1, POLE, FTHL17, PLCL1, LRRC8C, MKI67, SUGCT, STEAP1, CD40, PDPR, SEC24C, COL4A1, GLIS3, PWWP2A, TCERG1, GLB1L2, AGBL5, PRR23E, TM7SF2, CAMSAP1, PAK1, ACSF3, GCNT2, SRGAP3, ZNF730, TAB1, SERPINA10, SLC38A8, OR2A25, GLDN, OR2Z1, PPM1E, FANCB, IQSEC3, ITPRID2, SLCO5A1, PDIA5, PAX9, KIR3DL2, JRK, FBXL12, SMAGP, MEX3A, JMJD8, SLC24A3, ASNSD1, TENT5D, EIF2AK1, ZBTB2, FMOD, SLC26A5, FNDC1, VANGL2, CHD7, SLC13A3, OR2T11, UPF1, SHC1, DLL1, GPR157, HS3ST3B1, SLC27A5, STOML3, R3HDML, DNAJB8, VPS13D, ZSCAN21, COPB1, CLSTN2, PPP4C, MAP3K12, NHSL2, ABHD17B, WNT7A, LTBP2, FGFBP1, HCN1, ALPK2, DPYSL5, SNX1, AMBRA1, C1QTNF9, C3, RBM12, RTL5, KLRC3, CCDC87, BARHL1, ANHX, TVP23A, BRD9, ATF7IP, SLC26A8, WNT7B, PSD4, DIP2C, SCFD2, FKBP6, GRM7, TMEM132D, MPIG6B, ROM1, ZNF750, PPBP, MDGA1, PDZD8, COL23A1, SLC22A13, TBC1D24, IQGAP2, EID2B, TRAF2, TSHR, HES6, MS4A1, SCAF8, KAT6A, NSMCE3, SEPTIN4, SLC9C2, CCDC88C, ZNF804A, CACNA2D3, PHF23, ARHGEF37, PLEKHM2, GOLGA6A, PRRT1, BRD2, MEI1, LZTR1, CROT, CACNA1E, KIAA0319L, NUP210, UMODL1, CT47B1, LRBA, LILRA6, VEZF1, PRRC2B, MCC, MGRN1, SDC3, DDX54, EXOC8, ANKRD12, UNC45A, EP300, HIVEP3, FRMD8, COL4A3, FAM50B, NINJ2, ZNF721, CERS1, H3-4, EBF3, CYP11B2, FRMD6, PRR14L, UTP15, ZNF74, MTMR7, ZBTB41, SIMC1, CAV2, SPATA12, SOX2, POPDC3, IFNA21, SLC4A3, VWCE, ESPL1, TRPM1, UNC13A, GOLGA6L2, CHSY3, PAOX, SGO1, IL17A, CEACAM8, IGF2R, FNDC3B, FMNL1, RGS2, MPLKIP, RREB1, ZNF829, MTCL1, KPNB1, ALDH1L1, PNMA8B, REG3G, EVL, USPL1, FKRP, STX10, TARS2, HTR3B, EHMT2, ADCY10, CCDC121, WDR55, PLIN3, SERTAD2, CAPN10, MAFA, RASGRP3, GRIK5, CPNE5, NAB2, MTHFR, RASSF6, OSBPL1A, SCN4A, KYAT1, NPR1, TLE4, MYH2, MYO16, KRT9, RBPJ, KRIT1, BTBD18, CLDN4, OR52J3, CNNM3, FCRL1, OR5T1, XYLB, PDE11A, HTR5A, MYLK2, PSMD11, RAB34, AFF2, TACC2, RPS6KB2, TBC1D22B, FAM131A, AVPR2, GOLGA4, SYN1, CITED1, DRD2, DDX19B, FOSL2, MAPKAPK3, ZEB1, COL14A1, PRSS33, HECTD1, BICRA, RBM6, IRAK1, TGIF1, SLC4A10, RPP40, CDH6, F5, ZNF264, DRG2, IL22RA1, PIGG, TXNDC15, BCAT1, DAAM2, MAMDC4, SCRN3, IPO13, PCDHGB3, SIRT3, KIAA0040, XAB2, ZNF43, SCN1A, MEGF6, ZNF732, NFKB1, DUOXA2, GLYCTK, LMBRD1, CYP2E1, VSIG1, CEMIP, ANKRD30B, ZFP36, ITGAE, TANC1, C8orf34, HOMER2, ANGEL2, DOCK4, STT3A, ATP10A, DLC1, EXD1, VGLL1, DCHS2, CHRNB2, CNOT12, RASGRF2, SLC25A42, PCIF1, RELCH, TM9SF3, SBK1, DIRAS1, RABGGTA, FCAMR, BUB1B, SOHLH1, TMEM200B, GFM2, TMEM247, SFSWAP, MIOX, BNIP5, CUL4B, YIPF5, RAB40B, ANO5, ADRA2B, PRAMEF4, PTCH1, PLXNA1, ATP1A3, ARHGEF4, MLH3, AKAP8, SRC, ANKK1, CUL7, RGS20, CASK, OR51G2, OR51B5, ROR2, PRKACG, CHST8, DEPDC5, RGS12, CELSR1, OR10A5, SAXO1, TM4SF19, TMED7, ZNF385A, CD84, HUWE1, MYH7, MYB, MDH1B, AGAP3, FARP2, VCAN, UBAP2L, RBM25, MED25, SASH1, SLC39A13, ANO7, AHNAK2, TMEM181, EVI2B, ALPP, PHF1, CLU, MARVELD3, ZNF208, TTC31, SLC10A4, UNC45B, ATP7A, TECRL, RABL6, PPL, SCML2, FTMT, GORASP1, CBR3, NLRP13, PSMB6, SPINDOC, DHRS11, TYMP, AKT3, BTNL2, TMPRSS7, LRP1B, RIPK4, ANKRD36, MYO1F, TLN2, KANK1, UBE2D1, TNKS2, ZNF729, NLRC5, CDC42EP1, SECTM1, MN1, RAI1, OR51A2, NUP214, ZNF837, TRIB3, TUBA4A, TCF7L2, OR6T1, PADI2, PIM2, TLR3, RBMXL3, ERVV-1, N4BP3, PCDHGA2, ATXN2L, COX10, LAGE3, SAA2, CP, OR1G1, RELN, ZNF384, MYMK, NOX5, AR, PKN1, EHHADH, UCP3, SPOCK2, KCNQ4, RNASEH1, DDX11, GJB2, SULT2B1, AGO2, CDH11, BCO1, TMC8, FAM13A, EFCAB6, FRMPD1, STOX2, PHACTR4, ATP5PO, AGTR1, PCDHA10, ADAMTS1, PLD4, GPR107, TNXB, URB2, RO60, TLE1, FSHR, PGLYRP2, NR0B1, TBKBP1, KCNH6, INPP5B, RTL9, NOTCH2, ADGRL2, SERINC4, ULK3, OTOP2, ZFPM1, PCDHGA10, C2CD4D, H2BC18, KLHL36, GDAP1L1, KLHL2, MALRD1, CCDC33, MAL, GAB3, ELOA2, ZNF879, SKP2, GPR84, EDNRA, AHCYL1, WDR83, ITGB8, NCR3, CDK15, KRT24, EPN3, CACNA1S, SCN10A, ZNF98, PCM1, PSMD2, TNFSF11, FLNB, SUPT5H, ADAM20, RAB8A, SPRR2A, DAGLA, RALGAPA2, MATR3, USP43, HRNR, CRACD, LRRC41, RYR2, INTS1, ALPK3, PRRC2C, PHYH, SLC46A2, TBK1, ZNF860, DCAF1, LEFTY1, BRD1, ATRNL1, MRPS9, CLSTN3, REG1A, UBAC2, SPAM1, ZIM2, TCHH, RPS6KL1, RYR1, GTF3C3, OR2M4, RUBCN, NWD1, WDFY4, POTEM, ADAMTS8, UNC13D, DKK2, NUTM1, MYBPC2, PRPS1L1, RPF1, CALHM5, PLPPR3, USP17L10, MDN1, SLC11A1, GABRR1, MPP3, IPO11, FZD1, TACC1, CDH12, FAHD2A, GATA2, METTL13, OR11H6, BIRC6, NR1H3, RBM15B, CCDC102B, RGPD3, PGGHG, SEZ6L2, OR4B1, ZNF609, SYNE2, ETV6, CAMLG, ILKAP, P2RY14, FRMD5, OR52E4, TSPYL4, MUCL3, TTC28, AASS, ECPAS, ECE2, RBL2, COP1, ZNF142, ZBTB32, STEAP1B, ZFP37, SPRTN, ENAM, TENM1, PROSER2, SELENBP1, HCN4, FBXO32, ATM, FANCA, DBH, THRAP3, LCE2A, LIMK1, SLC6A2, CHRNA2, IZUMO1R, HSPA6, TAS2R60, FAM20C, RBM15, COL17A1, ADCY5, KIF26B, ZSCAN25, LRIG3, MTNR1B, FAM120B, TECPR2, DNM3, UTP14C, OGG1, PRKCQ, TBC1D4, VARS2, URB1, TENM2, CDH23, CLBA1, CPPED1, DUSP11, MUC2, ARAP1, TTC24, NELFB, ARHGEF10L, MORC1, ISG20L2, TNFRSF18, ZBTB39, TUBA3D, DSG3, SH2D5, TBC1D32, PIK3C2B, GPR137B, FBXO15, FSTL4, MAP1LC3B2, CAP2, FAM47E, DNAH7, IDH3G, CRB1, NRP2, LSR, ASCL2, ZNF594, LONP1, DMRTA2, HMCN1, NEU4, ZXDA, NID1, ATG16L2, MED12, RFX1, GABRQ, FHIP1B, ZNF718, SRRM4, RABGAP1, HCFC1, OSBPL7, CASKIN1, TOX2, MUC22, SLC39A1, TPRG1, LONP2, ZPR1, DEFB127, L3MBTL1, TNFAIP3, COL4A4, CYP4A22, PSG6, NSFL1C, CATSPER4, ZNF605, ZNF77, IFTAP, SH3GL1, CALCB, NLRP3, PEX5L, TET2, USP37, CCT8, ATP2B4, COL11A1, PTH2, CLEC3A, TLN1, TBC1D9B, MYPN, HS6ST2, KIAA0586, FGFR1, EGLN3, SH3BP5L, PGM1, LOXHD1, NR2C2AP, LRRC45, ZFP62, HIF3A, ABCC8, IGFN1, HNRNPH3, GNS, TMC4, CRIM1, GALNT7, POLB, PTCH2, SHC2, CRTC3, PLEC, EGFR, DAGLB, BPHL, KIR3DL3, JCAD, SETDB1, MYC, BCL11B, RNASE9, APOL2, GBF1, ZBTB7C, HBEGF, EIF3E, EP400, ANKHD1, CXCR6, IFNA7, IGSF3, PCDH12, DNAAF3, RPL15, PCDHGB1, DISP2, C1orf105, CLDN11, GRM6, C9orf50, TM9SF1, IL17RD, OR4D9, PCDHB8, GOLGA8H, DPEP2, SCUBE3, UBR2, ZNF438, SHISA4, MBD1, FAM110B, INO80D, ERBB4, NOC2L, RAG2, DYNC1H1, RPS9, ADGRG2, DOCK9, SRCAP, SMTNL1, URGCP, GLMP, TAS2R38, RTN1, UBASH3B, POGZ, PKLR, SORCS3, RGS16, TOP2A, PARP2, MTA1, KRTAP5-10, MOCS1, TFAP2C, LRRTM3, RBFOX1, SPAG17, OR51Q1, OR4F6, SLC40A1, OR1J4, ZNF517, ESCO1, HERC1, GREB1, ADGRV1, FAM107A, NID2, IPPK, ZMAT1, ZC3H10, CEP19, TRIP12, PSME4, ADGRG4, MRPL2, RGS3, MYH13, IRF2BPL, MYO10, AKAP11, ESYT2, PCDHGA5, GRAMD1C, PLEKHA7, KIF22, REXO1, ITGA1, FZD2, SCN2A, SNRPC, DNAH14, PM20D2, TRAPPC12, CHFR, CDH1, SDC4, TRPS1, COL7A1, MYH6, NYAP1, MRM1, BRD7, PTPN14, SCARF2, MMP24, NUP42, CXXC1, RIPPLY3, TIAM1, ZNF3, PDE6B, ADPGK, ADCY7, NPSR1, PXDNL, TCP11, DMKN, ZDHHC19, FBLN2, PSORS1C1, AS3MT, IGF1R, ITGA6, PREX1, ADCY2, SLC52A1, SLC28A1, SPG11, MME, DVL1, NPIPB6, CNTF, ZBTB47, ZER1, IL2RB, TYMS, SOWAHA, ILF3, SPDEF, MOV10L1, PCDHA5, ZNF217, CDH8, ANKRD13B, KCNA4, IRGC, CRNKL1, MANSC1, APLNR, ZNF534, BANF2, CEACAM20, TSSK3, ZNF26, LMLN, CYP4F3, KLF17, TET3, UCP2, RHD, MYO18A, ZNF441, WASF1, EXT1, ZBTB21, FAM178B, FKBP5, ARHGAP11B, ZNF831, ZMAT5, CSMD2, DDR1, MYO7A, ZNF816, ABHD3, KBTBD12, MINPP1, CARS2, GTPBP8, MCM3, SF3B3, EMILIN1, RBM4, SQLE, EDIL3, SYNJ1, SOD3, NMT2, ZNF212, HDAC4, ANKS1B, TLR7, CRHR1, SAP30L, VEGFA, CREB5, ASF1B, LHPP, FER, SMPD3, VPS26C, LILRA5, TLL2, MARK3, ZNF165, DEFB124, ATP13A5, LILRA2, NELFE, ARHGDIA, TRIML2, KIF13B, SHFL, NBEAL1, CCDC22, ZNF140, ABCA2, CHAF1A, CNOT2, PGM2L1, ZNF518B, NFKB2, FOXP4, ARFGEF2, KANSL3, GNAI3, USP21, C1orf167, SLC19A1, LIG1, SPTLC1, CASZ1, KDM2A, ALG2, C11orf42, LPIN2, NKX1-2, IFT70A, LMTK3, PSG5, SLC1A4, ZNF808, GASK1B, HECTD3, SLC22A23, TGFBRAP1, CHEK1, LAS1L, NSD2, MCM3AP, PPP6R2, RASL11A, NUDT16L1, KRTAP24-1, LHFPL3, MTG1, HS1BP3, FLOT2, ZNF20, NUDT11, IRF4, DNAJC7, NYNRIN, AKAP13, SYT8, CEP162, OR52H1, SMPD4, OGDH, JHY, TARBP1, PRDM7, FIRRM, MINAR1, RRBP1, CDKN1A, TXNDC5, VMA22, KCNK2, CELSR2, FUT4, MYLK, ACRV1, CD27, NKX3-2, XCR1, AUP1, LILRB1, SPOUT1, FRMD4B, LILRB5, GCDH, ZNF81, TMEM232, KCNK18, ACKR4, PIDD1, CTAGE4, NPHP3, DNAH17, CYFIP2, CUEDC1, TFCP2, E2F2, POLL, PATE2, PCDH7, NRM, FCGR2A, MFAP2, PPM1N, PCGF2, TPI1, PCDHB10, CEP126, DLX1, SEC16B, KCTD8, KMT2B, ETV3L, PHC3, CLPTM1, ENDOD1, COL5A1, DYNLT2B, MOGAT3, CFAP61, TCTN3, FAT3, VCPIP1, PLD2, GFOD1, CYB5R4, PDHA2, ADGRL1, SCAND1, PRSS56, ECM1, CACNA1B, HOXD3, ISLR, CCR3, TMEM174, CDHR4, ZC3H3, SOHLH2, IRF3, OR4E2, CFAP46, TAS2R19, FAM107B, MTCL3, DTX2, ZNF418, SPATA31H1, SF3B2, DXO, COL6A5, HOOK2, ZMYND8, NPR3, CLIP3, DTX3, HPS1, DNAJC22, ZNF75A, KCNH3, NXN, MEN1, TENM3, MYBPC3, CAND2, MUTYH, RADIL, MYO9A, CPEB4, SYP, PCDH17, DDX43, FERMT3, UBQLN1, BCL9L, VSIG10L, SCUBE2, SORL1, CSTF2T, MYG1, ITGA2, THEMIS, SLC2A3, GPR162, ACSL4, HJV, CEACAM7, MTUS1, CEACAM21, DUSP22, CSTF3, SEL1L3, ADAMTS20, ZC3HC1, BSN, SOBP, ZNF830, LENG8, RAD51AP2, ZNF84, FAM47E-STBD1, NME1, CLDND1, ADAMTS17, NLGN3, SERHL2, DACT1, EIF3B, SIRT4, DNAJA1, KAT6B, SLC45A4, CRTAC1, TRIM41, OR4K13, TMEM67, IL37, GRIA2, MID2, KMT2C, CEACAM16, BASP1, PCNT, RRN3, SPTB, ST6GAL2, DENND1B, KCNK3, MAD2L1BP, PDE8A, ZNF649, NUP205, POLR2A, SPTA1, PC, TRPC4, CEACAM18, ZNF254, MUC16, TF, KDM2B, CMIP, TNFSF12, KCNH7, POU2F2, ZNF75D, SESN2, TG, LRRC70, TEX14, DTNA, GNLY, ZNF462, ABHD12, ANO4, TOR4A, TRIM5, C6, ADM5, TMEM39A, PPEF2, LRRC4, CTNNA3, LRATD1, COLEC12, MEGF9, FNIP1, MFN2, ZSCAN22, ZNF708, RIMS1, NSD1, FEM1A, EYS, PHGDH, DEPDC1, PLXNA2, DHRS1, MCM6, ZNF30, OR5AR1, DCTN1, SLC11A2, R3HCC1L, PCDHB12, COL18A1, RMND5B, FAM47B, PFN3, ACAD9, JARID2, ECEL1, TFCP2L1, KCNA6, TCTN1, CFAP161, ZNF443, TFR2, TMEM63A, PLA2G6, SCGB1D1, RAMP3, NUTM2F, GRIN3A, KNL1, KTN1, CDKN1C, GPR148, ZNF574, METTL16, MAML3, KRT2, UBR4, OR4X1, NDST3, TIE1, SPOCD1, LRRIQ1, GFUS, SLC52A3, SH2D2A, CHSY1, PKD1, VPS28, HAPSTR1, FN1, AMOTL1, MPP2, OR5L1, CBX2, HERC2, CLEC18B, KATNIP, LY75, EWSR1, RPL10, PPP1R14A, PCSK7, KCNIP3, COG4, CDC37, NXPE3, OPN3, KMT2A, NCOR1, PRUNE2, DTL, RMP64, OR5D16, EIF2B4, WDR87, PCDHGB4, PANK4, DPP7, ELAVL4, YIPF4, CC2D2B, OR2L13, ACAA1, RHBDF1, CDC14A, SLC23A2, PCDHGA8, APTX, COL16A1, AGPAT3, ACTL8, MTX1, MYO5B, ARHGAP30, CLSTN1, ANAPC7, SOX13, DNAH8, IGFBP5, AGO1, DMWD, MAP7D1, GNAI1, SYT3, SPRY4, ATP9A, GALNTL6, HDGFL2, TLX2, MAP3K4, DAG1, UNG, OCA2, LRSAM1, DGKD, IPO4, ZNF223, SPAG9, KRT36, NEK8, SOX12, OR14J1, ZNF445, PPFIBP1, TRAPPC14, STRC, OR2T3, ADGRB3, PLXNA3, EEPD1, MYO1E, SPI1, SNED1, FOXO3, LRRC37A, OR10A2, ARID5B, NCAM1, OR7D4, SCRT1, HSPA4L, SEMA4A, SMC6, ZNF133, NXPH2, CRISP1, ZNF827, PRSS48, GRB14, PHTF2, SPG7, ZNF235, B3GALT4, TICAM2, TMEM79, GRM8, SMOX, HIPK4, ANKS6, AXIN1, MPZ, CCR4, ALDH18A1, FBXL2, TESK2, ARHGAP33, TSPAN18, MRPS21, STAB1, GABRE, ZNF446, MGAT3, RUNX2, ARHGAP29, GSTA5, DNAH5, L1CAM, ABCA4, MFSD2A, USP24, FREM1, DOCK1, PCYOX1L, SAP130, CLTCL1, LCE5A, CTH, COA7, NRXN1, MYT1L, LGR5, HMGCR, POMT1, DIAPH2, PLXDC1, DOCK2, GRIA1, SLC30A3, TMEM132A, ARHGEF17, PTPRH, C1orf185, SLC25A3, MAGI1, PDIA3, MIER2, PARP1, PI4KB, KRT40, SDS, AIFM1, SHROOM2, ZNF268, ZBTB9, ZNF234, SNX4, PGCKA1, ARID1A, PCDHA11, ZNF585A, GORASP2, CDC42EP3, RAP1GAP, VWDE, OR10P1, KRTAP13-3, KIF27, CSNK1A1L, ZNF773, CHD4, PDE1B, CASQ1, KHDRBS2, ZFYVE26, ATF5, CYP2B6, KRT6A, TCERG1L, OR51E1, ZMYM3, KIRREL3, YAE1, ACTR5, ATOH1, OR4C13, EDAR, FPR1, SCRIB, SYDE1, ZHX2

Column: 13045_2021_1036_MOESM4_ESM.xlsx-Table_S2-Supplementary_Table_2_Mutation_sites_and_amplification_primers_for_single-cell_target_sequencing
Caption: Table S1. To further explore the intra-tumor heterogeneity, ~ 60 mutation sites (Additional file **4**)  Additional file 4: Table S2. Mutation sites and amplification primers for single-cell target sequencing. This table shows the full list of target sites and PCR primers used in single-cell target amplification for HCC1, HCC2, HCC9 and HCC8. The primer sequences include the adaptor sequences that can be used for downstream library preparation with illumina Nextera XT Index Kit and multi-plexed sequencing
Genes (216): FOXC1, RGPD3, EWSR1, PRR5L, CHEK1, SND1, CEACAM21, AXIN1, TMTC3, F11R, TEX14, PLXDC1, SASH1, FMOD, ZNF212, ZER1, MFSD2A, PCM1, MED13L, FIP1L1, NOTCH3, DIAPH2, MPL, KIT, FBLN2, TRIOBP, MEN1, CSNK1A1L, PCDHGA8, PAPPA, TPO, MYO3A, TSHR, KAT6B, SMYD3, COL17A1, CRTC3, SPEN, CTH, FCRL1, BCL9L, POLE, ADAM19, HAS1, BRD4, CCDC6, FAM117B, ATR, CLSTN3, BCL11B, ELAVL1, TACC1, ROBO2, DNAH8, A2ML1, LSR, RBL2, ENAM, TRERF1, ZEB1, DTL, CHD6, ERBB4, FOXO3, HIPK1, ATP1A2, UPF1, ZNF331, ZFYVE26, VANGL2, FAM47C, AAK1, ZNF689, ZNF462, FAT3, RPS9, VPS54, ANK1, TMEM67, EP300, COL6A6, FXR1, MCF2L2, LILRA1, HNF1A, PCNT, KMT2C, MLLT1, DCAF11, RBM15, RYR2, FHIP1B, KLRC3, EHHADH, ETV6, ZNF609, VEGFC, NSD1, OBSCN, COL6A5, SLC2A10, SDC4, MUC12, KIAA1549, BCL9, ADAMTS1, HOXA3, SHPRH, IRF4, MYH11, ZNF681, CLU, ACVR2B, MYO9A, ZMYM3, STS, RELN, LAMA2, DAGLA, STOX1, LRIG3, EBF3, NOX3, EPHA3, AKT1, PARP2, POGZ, USP6, RAI1, CCR4, TXNDC5, OAS3, SS18, FLOT2, PPFIBP1, ITGA4, TECRL, CDH1, TRRAP, DNAH7, ARID2, MUTYH, DNAH17, BUB1B, TP53, ARID1B, MGA, NFAT5, CAP2, CRNKL1, RNF123, MUC16, AKT3, ABCC1, SIX2, WNK1, ERCC2, TOX2, BIRC6, PIDD1, KMT2A, NUAK2, SPAG17, OR4X1, SHC1, ARHGAP26, PRICKLE1, MYOM2, USH2A, ECE2, ATP2B3, PRPF40B, POU4F3, DNAH5, KNL1, TCEAL2, LILRA6, COL1A1, HUWE1, ABCC3, RNF213, SYNE1, EYS, EPHA5, C1orf105, VPS28, BCL11A, PIK3CA, TENM3, KLHL2, NCOR1, SALL3, AEBP1, PTCH1, EXT1, CDKN1A, FLNB, RHD, FMN2, HSPA6, NCOA6, PCDH1, MYO7A, FAT4, ZBTB16, HOXD3, ASF1B, LONP1, MYC, NFKB2, TCF7L2, EIF2B4, TET2, SOHLH2, FOXR1, FRYL
